Paper: PMC12122187 (part 2 of 3)
Source: Rummagene, which extracts columns of genes from supplementary tables. Genes are given as human symbols even where the study used another organism, and not in the table's order.

Column: MCO2-6-e70237-s002.xlsx-Table_S21-Unnamed_7
Genes (142): VEGFB, CCL19, CSF3, MS4A1, ARL5A, CCL13, BST2, ADAMTS14, STX2, CTLA4, CALR, CD3E, COL10A1, CD101, TBX21, H2AC13, DAB2, IL2, SIAH1, MPO, KIR2DL3, COL1A1, ARG1, ELANE, DUSP2, IFNB1, TP63, CPA3, ACKR5, FCGR3A, COL6A3, THBS2, CDK5R1, ITM2A, CXCL12, DDX55, CIB1, CFP, CD274, GATA6, ALKBH3, CXCL10, BIRC3, TGFB1, FAP, CD72, FOXP3, CD79A, CYBB, AHCYL1, PCDHA6, PLA2G6, PLAU, ARSD, CD14, ANAPC1, HAVCR2, CCL22, GPC3, AXL, CD160, AHSA1, UCHL1, ZFP36L2, CASP3, ACTG2, SCARB2, INHBA, MIF, CLDN7, CCL1, ATM, GZMA, SPARCL1, DPT, RORC, CCL5, CD40, CDA, RRM2, COL11A1, CSRP2, MT2A, LCK, AQP3, CLTA, MRC1, SNAI2, TNF, HLA-DRB1, NPL, BRCA2, FEN1, MME, COL1A2, MYC, DIAPH3, VCAN, BGN, EMCN, SPRY1, PTPN13, FN1, ADAM12, C1QC, TACSTD2, SNRPD1, KDR, IL17RA, LIG1, CCNA2, KRT19, MAPRE3, CXCL2, ADGRL4, TMSB15A, AQP9, CCL7, SOX17, SMCO4, MMP9, MFAP2, CD180, COCH, ADAMTS8, AHNAK, AXIN2, TFF3, TBC1D5, HLA-B, CXCL1, ESCO2, CD27, HLA-A, ATR, RAB31, APOL3, IL5, CDK7, ANP32B, ACTA2, ITK

Column: MCO2-6-e70237-s002.xlsx-Table_S21-Unnamed_8
Genes (143): IL1B, PRTN3, CDKN3, CD3E, H2BC13, DPP4, HLA-DMA, IL6, DGKI, PRRT2, MLH1, IFNA2, CAPG, WBP1, MME, CXCL2, CXCL9, AURKA, ICAM1, SLC39A8, CETN2, VEGFC, MLLT11, CD3D, CCL20, SLC15A2, FLT1, PFKP, GZMB, CD3G, APEX1, CD244, CD36, LIG1, RAI14, FOS, CD55, HLA-C, CLEC5A, SERPINH1, COL5A1, C3, CLEC14A, LOXL2, CCL14, CCL21, COL1A2, ADAM8, ITGB5, CHGB, CD8A, VAMP2, CD209, GZMA, NLRC5, ATRIP, KLRK1, TGIF1, SOX9, DDX17, ROCK2, ALDH1A2, THBS2, CSF1R, GRIN2A, IL17A, ASH1L, IL10, CHST15, CD40LG, IRAG2, NIBAN3, CXCL11, C1GALT1C1, TNFRSF4, CTLA4, ADCY9, CXCL12, HLA-B, TAX1BP3, NAP1L4, CETN3, KMO, CDH1, ARHGAP10, WNT7B, MSR1, MYH11, ANAPC10, FGA, CD2, CASQ1, TP53, TGFB2, BTN3A2, CLIC4, EGFR, PDCD1LG2, CSF3R, HAVCR2, DYRK2, RRAD, NFATC4, C2CD4A, CD160, CTHRC1, ASGR1, CMA1, IFT38, IDO1, PDCD1, BRIP1, TWIST1, ZNF747, IGFBP3, EME1, SCG2, DAPK1, TRAF3IP2, CCL8, CD109, BAG1, TNFRSF13C, SOX18, CLDN4, ITGA9, COL3A1, PDPN, TCF12, GSTA4, IL13, COLEC11, BST2, CCL1, C5orf15, GPM6B, KIR2DS5, PRELP, MMP2, ADAM12, CD79B, AMIGO2, EOMES

Column: MCO2-6-e70237-s002.xlsx-Table_S21-Unnamed_9
Genes (144): DLC1, EGFR, TOX, SLC35D2, PSMB9, SMOC2, AHCYL2, TGFB3, ADH1B, FGB, CD3E, FCGR3B, B2M, GNLY, SULF1, SALL1, CD1D, MMRN1, TAGLN, MUC5AC, CXCL9, CXCR3, RPL37A, IL17A, RUNX2, HOPX, IL10, ADAM19, NOX4, MAOB, S100A12, GZMB, TWIST2, SKAP1, ICOS, ATP10D, C2CD4B, C1orf54, LDB2, COL6A1, MAP1B, HES1, MMP1, CXCL5, CD19, SLC35D1, FCRL1, CD86, LRRC32, HLA-DPA1, FOXJ1, RPA1, XCL1, CLCN5, PCDH17, CCR5, BLM, CCL3, CCL22, MRE11, MXRA7, LUM, HSPG2, PHF21B, F13A1, CD274, PRF1, MFAP4, CCL3L3, IL21, TNFAIP2, CCL4, BLK, ADM, CNPY3, CUL4A, CD300E, GZMA, CDH2, CYBB, ROR2, TRAT1, ALDH3A2, MCM2, CDH1, CCL23, PDGFC, PRODH, CDHR1, CCL20, PDCD1LG2, SAMD3, ADAM12, AQP3, COMP, TEK, CDKN2A, RAB25, POSTN, ACTA2, OAS3, CCL28, CD27, TNFRSF18, CTSG, VEGFA, MLH3, CTSK, FOXP3, H2BC18, TWIST1, HIGD1A, RENBP, CDK2, LAG3, PROX1, APEX2, CCL26, YME1L1, MERTK, CD163, COL4A1, CHRDL1, HLA-C, DNASE1L3, SNX1, CR2, COL3A1, SOCS3, BCL6, COL10A1, ATRX, FYB1, FOSB, PTPRB, CX3CL1, PPP1R2, SMAD2, WNT7A, ANAPC11, CCT6B, NCR1, VCAM1, OLIG1

Column: MCO2-6-e70237-s002.xlsx-Table_S21-Unnamed_10
Genes (138): TBCC, MEF2C, MB, GZMK, COL3A1, INSR, CFP, ARHGAP15, CCR4, C3AR1, NFKBIA, APLF, PGGHG, CCL17, PKHD1L1, SEC24C, TRAF3IP2, DCAF12, TNFRSF9, CNPY4, CD2, CMKLR1, MAL2, LDHA, MSH2, LOX, CXCR4, APOE, RAC2, CNN1, AXIN2, CSF1R, USP9Y, CCL4, CD37, MUC5B, UPK3A, SERPINE1, ERBB3, XCL1, JAM2, EPAS1, LUM, CD40LG, SLAMF1, MUS81, KBTBD11, TNFRSF17, BRCA1, CDK5R1, MT1M, VCAN, FCRL3, MMP1, CCL26, PTGS2, SPARC, KLRC2, CXCL8, VWF, FUT7, CD79B, MMP3, IDH3A, ALDH9A1, IL6, TNC, COL1A2, TNFSF10, IGF1, APOBEC3A, NOTCH3, MCM3, CD3D, RRP12, NKX2-1, GLRX2, VWA5A, SPARCL1, PSME1, TLE1, IL1A, TAP1, FCER1G, CXCR1, HLA-DPB1, TBX21, MEX3B, GATA3, HLA-DOB, TAGLN, CA2, PILRA, CRTAM, PDCD1, GYPC, ENPP1, HSPB6, CD19, DARS1, CCR2, CD3G, GZMB, CCL11, KIR3DS1, DNAJC12, PDCD1LG2, CCND1, FGF2, CTNNBIP1, COL14A1, IL22, ECSCR, VIM, CUL4B, ZEB1, ANAPC13, CXCR6, ALCAM, PRSS23, MFAP5, EBI3, CD207, CCL3, GSTT1, ZNF205, COL10A1, TMEM132B, CARD8, LAG3, TECPR2, ITGA4, SGCB, CCR8, ZBTB16, GDPD3, ANPEP, CD200

Column: MCO2-6-e70237-s002.xlsx-Table_S21-Unnamed_11
Genes (139): DDB1, DAG1, TWIST2, COL11A1, MYH11, COL4A1, CXCL8, SKIC3, COL1A2, POSTN, QPCT, CCR4, MPPED1, CXCR2, RAP1GAP, ITM2A, MYCT1, FAP, FCGR3B, LEPROTL1, PPFIBP2, KIR2DS2, CDH5, C1S, LAMB2, IKZF4, CXCL16, GABBR2, CISH, BRCA2, LTK, FERMT1, CCL8, CD27, TNIP3, FPR1, SPIB, CSF2RA, ELMO1, MMP12, CD302, PSME3, ICOS, MS4A1, C1QC, RAB39B, ACTG1, NR4A1, FAM107A, COL3A1, OGN, MCAM, THBS4, MCM4, IFNG, CDC7, TNFRSF13B, TNFSF4, BLID, VTN, MIF, KITLG, ZEB2, LRP8, FCGR2A, DVL2, TSC22D1, FCRL5, CD28, CCR8, TWIST1, FAH, AGR2, CXCR5, IL4I1, GPR183, IRF5, BTLA, DRC2, DOCK9, GPI, FZD2, IL21, CCL5, AKR7A3, HLA-DMB, PDCD1LG2, CRTAM, CD274, KLRK1, GNG11, KIT, NBN, MSH3, L1CAM, CASP5, ATM, TDRD10, BCR, GAS1, CD83, EFEMP1, DYNLL1, CCL18, SFRP2, CCR5, CD300LB, INPP5F, CD3D, TAP2, KLRD1, CD163, CREB1, NCOR2, TXK, ZAP70, BMI1, CCNE1, HOXD8, CXCL13, RGS16, CDK4, ANAPC2, CXCL9, PLVAP, ALOX15, FCER1A, LOXL2, DUSP6, B3GALNT1, CCL4, STAT4, TCTN2, XCR1, BCL11B, SLC2A3, CPM, MGAT4B, IL3RA

Column: MCO2-6-e70237-s002.xlsx-Table_S21-Unnamed_12
Genes (135): BRIP1, ANAPC4, FCRL4, AMT, RAP1GAP, CXCR6, COL4A3, C1QB, THY1, CCN2, TNFRSF17, WNT5A, ANXA5, CCR10, KLF12, CTSZ, CLDN10, CCNE1, IL6, PRF1, GEM, PVALB, CD226, BBS12, THBS1, IL12RB2, IL12A, GPRC5C, BZW2, NPR1, HLA-DQB1, COL12A1, FCGR2B, LRP1, PTGS1, FCN1, CXCR1, STUB1, GPR137B, CEACAM3, ZEB1, MSH6, CILP2, CD96, CD160, NR4A3, BST1, COL6A6, CNR1, MAGED1, FOXF1, IMPA1, SLC25A12, ADGRF1, RHOJ, FCGR3B, GNLY, IKZF2, PNOC, A2M, SIGLEC1, TRPV6, BTG3, FGF7, NCR1, FCRLA, ST6GALNAC5, CX3CR1, VASH1, MMP25, CXCL10, LIPA, FDX1, TAPBP, ZNF71, CAMLG, CD22, LGALS7, CCL2, CALCRL, C1QC, PODN, POLD1, CCNB1, DCN, CXCL5, CSF1R, CD84, RCAN3, GNAI1, MCM5, APBA2, PRKCD, KCNH2, WDHD1, CRTC2, AURKA, URB1, KIR3DL1, MMP7, CD3E, MMP9, CD28, INHBA, ALDOA, GZMA, C7, CD209, TMEM158, FLT1, CLIC1, ATP5F1B, TADA1, ENPP2, TIGIT, RFX5, COL8A1, CDH2, EMP1, LGALS1, CTNNBIP1, POSTN, FCMR, MMRN1, CGB5, DDB2, ABI3BP, ATR, MUC3B, HAVCR2, MEFV, SEMA3D, ATG5, CD80, EXOSC9

Column: MCO2-6-e70237-s002.xlsx-Table_S21-Unnamed_13
Genes (115): PCNA, SYNGR3, ST3GAL6, CXCR5, S100A12, LAMA5, ZEB2, FGF18, FASLG, TBX21, PLAUR, IL12B, CXCR2, ANAPC5, MCM6, CD3G, DDX17, LAMP3, CMKLR1, PGF, VEGFA, TIGIT, KDR, CRTC3, FAAP100, CD79A, GRIN1, FKBP4, BLK, CDC25C, CDC50B, IL17C, CLK2, LGALS9, CAMK2D, ASPN, KLF9, SELENOM, TFF3, MMP7, CALB2, AP1G2, RB1, ABHD2, CD86, CD63, SMAD3, CXCL11, ERCC1, PIK3R3, COL4A2, CCL5, CCR7, SELENOP, AURKB, FTL, CPB2, FBLN5, ANXA5, LPCAT4, TANGO2, NUCB2, CSF1R, ATP5MG, FGF2, SCG5, RECK, CNR2, C1QA, HAL, VWF, PLCG2, CD177, CASP8, NPDC1, THBS2, MYLK, IFT57, SOD2, B3GALT2, CD68, ENG, POLD2, CD248, CSF1, ADAM12, PNISR, ATP6V1B2, CTPS1, HLA-DQA1, MYC, KLRG1, ACOT7, FCGR3A, C1QB, GZMH, CSF3, FABP4, BST1, ASF1A, ATRIP, CD55, CD33, KRT16, MMP11, HSP90AB1, ARL1, EZH2, TTC38, MEX3B, HDAC9, TNFAIP6, COL5A1, LRP1, CXCL1

Column: MCO2-6-e70237-s002.xlsx-Table_S21-Unnamed_14
Genes (113): SERPINB9, PTGDS, ATIC, CXCL2, LMCD1, CXCR3, CD151, GNG7, PDE4D, NKG7, LRRC42, RFLNB, IGFL3, CSF2RA, TIE1, LAMA3, CDKN2B, FERMT3, ITGB4, CTHRC1, CLEC14A, RUNX2, FN1, PTK7, CD69, ACAN, IL17F, OXTR, CXCL12, CPA3, EHF, STYK1, EIF1, DEPDC5, CEP68, E2F1, NRP2, GDE1, GLUD1, KIR2DS4, CD79B, IL23A, FAAP24, IL7R, SLC22A4, FOSB, CD19, EFEMP1, MT1E, HLA-DQA1, PLOD2, FFAR2, KCTD15, PMS2, ANKRD13B, SLC45A1, GNLY, DUSP2, OFD1, COL4A1, COMT, CD5L, RNASE2, COL6A1, CCR3, ANAPC7, C1QA, GADD45A, HSPA6, TRAPPC9, FLT4, LUM, ATP6V1A, COL18A1, C1orf116, CXCL5, NCOR2, PHACTR2, CD36, VSIR, ATF2, BCL2, TBX21, IGFBP7, CSF2, CYTH1, CXCR2, PECAM1, RORA, MCM7, CFLAR, ERCC2, INKA2, LAMA2, PROM2, BLM, CD40LG, GPR18, MAF, CD28, HLA-E, TCF7, PMCH, CFL1, PREP, CIITA, CD38, HDGFL2, PRKX, POLD3, POSTN, SLC25A32, CYBB

Column: MCO2-6-e70237-s002.xlsx-Table_S21-Unnamed_15
Genes (105): CCL5, ATP5F1A, DAXX, ACTA2, RASGRP3, S1PR1, FSTL3, SPP1, MMRN2, CD83, MFAP4, CD70, GJB5, KRT86, BRCA1, COL12A1, PRKAR1A, CYLD, HVCN1, ATM, GNB5, S100A16, IL34, MADD, CLC, SERPINE1, LOXHD1, COL4A1, TINAGL1, CST6, MARCO, GALNT3, PORCN, BLK, CXCR6, SORL1, KLRC1, KDR, ERCC3, HSD17B6, ANKRD1, PGK1, ITGA11, BCL2L1, ESCO2, IFNG, FFAR2, MICAL3, RASL11B, CTSG, CEBPA, POLD4, VSIR, ADAMTS4, BATF, DAZAP2, SEMA3C, PCNA, EIF4A1, PGLYRP1, TNFRSF10C, FCGR3A, MYBL2, PLXNA2, FBXO32, EME1, IL17RC, FMOD, EOMES, FZD7, NKG7, GPSM3, FLI1, CD5, KIR3DL3, PDE6C, PIM1, OGT, CSF3R, FAM120A, CDK5, CD47, ABI3BP, LIX1L, CD8A, ME1, MMP12, LAMB3, PRKCQ, GM2A, CXCL13, CCN1, BRD7, FCN3, CD5L, LAMC1, CD3E, CRIP1, PDCD1, POLD1, COL6A2, ITGA9, TBXA2R, CMKLR1, OSBPL1A

Column: MCO2-6-e70237-s002.xlsx-Table_S21-Unnamed_16
Genes (104): CD8A, GPC4, CTNS, CD4, RBPJ, PKDCC, MAK, DAAM1, SIPA1L1, ETS1, IL18BP, CAPZA1, CD48, GUSB, ITGB5, LOXL2, LAMC2, CTSW, NCR1, AKT3, GGTLC1, TPSAB1, SYT14, CBX3, DGKI, SPIB, AKAP12, CXCL2, FPR1, ADA2, LUM, PTGDR2, PDE4B, ZFP36, BRCA2, NCOA4, ERCC4, ADAMTS5, EME2, GOLGA8A, INHBA, FUT4, CXCR4, FGF2, IL17RE, C1QTNF3, LIMS2, SH2D1A, FCGR3A, MBIP, MMP12, AEBP1, POLA1, MLST8, PDIA4, TM4SF18, HSPB1, FAP, ATR, KIR2DL4, KLK6, FCRL5, ZNF91, ICA1L, CTHRC1, CETN3, LAIR2, BUB1, HAPLN1, IL10RB, RNASE3, TNFSF4, PCM1, DGKH, CALB2, PMEPA1, PSMC4, PDCD4, DLX1, TINAGL1, ANGPT1, C1QB, CSTB, RAD50, TRAT1, PSMB10, ESAM, POLD2, PKD2L2, CTBS, CYP4F3, COL6A2, FRAT2, GNG11, ICA1, TNFRSF17, SOX5, SAMD3, RUBCN, SHISAL1, COL6A3, ELMO2, FBLN1, DAPP1

Column: MCO2-6-e70237-s002.xlsx-Table_S21-Unnamed_17
Genes (100): MNDA, PF4, CSE1L, IL23A, PHLDA1, ATP8A1, PLK1, HSPA12B, MGST1, PTPRG, SYT17, CD8A, CXCR1, S100A4, S1PR5, LILRA5, PTGIS, UPP1, FCN3, IGFBP3, EPHB1, PTPN11, CLU, CDC5L, STAT5A, FPR2, ERCC1, DLL4, ICOSLG, KLRB1, CUL1, EXO1, KLRF1, ERCC5, ADAM8, GPR65, CDC14A, GMIP, SERTAD2, FYN, TPM2, ADGRE1, GNG7, PIK3R1, BRIP1, VTN, COL11A1, MGAM, ANGPT2, PAX5, LDLRAD4, PABPC4L, GPC3, NEFL, LTA, TNC, SNURF, IL1RN, FOXC2, ICAM2, GREM1, EOMES, POLA2, COL5A2, ANOS1, LOX, PTPRB, COL15A1, ICOS, FCRL6, MED31, POLD3, EZR, MERTK, COL4A6, PRSS8, IL6R, CCN2, CXCL12, TLR4, ELMOD3, IDO1, CD52, IL4R, TM4SF1, CD8B, BUB1, HLA-DOB, NCF1, CTSD, ITGB5, RAD51, SNCG, IL12RB2, FMO2, SLC18A2, RASGRP3, CLEC10A, PODN, COL5A1

Column: MCO2-6-e70237-s002.xlsx-Table_S21-Unnamed_18
Genes (97): CD53, CCNB1, COL13A1, FRAT2, GLIPR1, DACT1, DPYD, CD1C, ANK1, NOL11, SPCS3, ENTPD5, IPO7, RDX, STAP1, LGALS1, IGFBP6, PTP4A3, MYO7A, XBP1, CD8B, POLD1, SIGLEC8, SIGIRR, COL5A2, PRSS23, GEMIN6, ERBB3, CD28, ADCYAP1, CD101, POLD4, IL5RA, TBX21, CXCR2, RAD51B, STEAP4, ELN, YME1L1, PPP3CB, TEK, PILRA, EXOC6, ADGRL4, ERCC6, MRC1, TNFSF9, ABL2, LRRC4, NCALD, BUB1B, COL4A4, IL21R, HDAC1, DDR2, SACS, NFATC3, GREM1, TCIM, CXCL9, FNDC1, MRC2, CHADL, ADGRF5, TSC22D3, KANK4, MFAP4, ITGAL, CCNH, CLEC4A, CTSK, CCR9, CTSZ, PLAU, EVI2B, STAT5B, MERTK, THUMPD1, PLA2G4A, H1-0, LOXL1, GZMB, ERCC4, FLT3LG, ILDR1, HIVEP2, SULT1C2, SCN3B, FBN1, SIRPA, IL12RB2, IL32, FBLN1, IRAK1BP1, RND3, PDGFRL, PXDC1

Column: MCO2-6-e70237-s002.xlsx-Table_S21-Unnamed_19
Genes (96): PILRA, MAPK7, SBNO2, GSS, TAL1, GNLY, CCL5, CCNA1, TSC22D3, ICAM1, CHSY1, KIR2DS1, LAMP2, P2RY10, MS4A6A, CDH3, KLRF1, RAD51C, MT1A, SELENBP1, COL8A2, ITGA11, RAB27B, CD59, VWF, HOXD3, PPP1R14A, MCM2, CCL8, ITGAM, POLD2, ID3, NTRK1, SLC6A4, PLA2G2A, SLC16A3, TMED2, TSHR, SPARCL1, CD70, ECM2, PTGS1, CENPF, LUM, ERBB3, DLG1, NET1, TIMM8A, DUSP5, CCL15, IGFBP5, TIMP1, METTL21A, IARS1, SEMA7A, FAN1, HHIP, FGFBP2, GDPD5, GUCA1A, TACSTD2, CACYBP, SYNJ1, COL12A1, GEM, MGAM, HLA-DQA1, SRSF12, TLR9, FRYL, COL5A1, RFC1, BLNK, SERPINB1, AQP1, FZR1, MARCO, CXCR1, MARCKSL1, CSF1R, ERCC8, NID1, NMD3, CD3D, COL5A2, PNOC, FN1, BUB3, COL1A1, GZMM, P2RY14, RRAGD, PRG2, LONRF3, CDK7, GPR27

Column: MCO2-6-e70237-s002.xlsx-Table_S21-Unnamed_20
Genes (92): MDK, SLC16A7, BTNL8, CD276, POLD3, HAPLN3, RFC2, CCL7, RAD51D, CETN2, CCNA1, IFITM2, CEACAM8, APOL3, MMP2, KIR2DS2, ST8SIA1, PTGS2, NKX2-1, SOX7, GPT2, ELF1, HNRNPH1, CLEC1A, PPP2R5C, LYVE1, FZD6, ITGAX, FCAR, GTF2H1, LRRN3, PRF1, CCL8, SH2D6, KLHL7, MXRA8, NR4A3, COL8A1, CCR3, SLC25A37, CRIP2, LILRB5, ITGAV, EMCN, SPOCK1, NSMCE2, ALDH1B1, MBP, RARA, DPT, FANCA, ENG, PELO, SIGLEC6, OPTC, OLFM1, F11R, CSF1, RBMS3, CD6, SH3PXD2A, THBS2, KLRF1, CRMP1, CLEC10A, CDH5, VCAN, MFAP5, RUVBL1, FCRL2, PARVG, TOGARAM2, FAP, ABCB4, HEY1, C5AR2, COL5A1, COL10A1, ITK, TACSTD2, CXCR4, REPS1, COL14A1, MCM6, CTSS, SP100, IL6, COL11A1, GATA3, DACH1, ADH1B, YME1L1

Column: MCO2-6-e70237-s002.xlsx-Table_S21-Unnamed_21
Genes (85): ITGB1, EVI5, CHAF1A, CXCR2, RNF128, TMEM63A, NR0B1, GTF2H2, COL5A1, TAGLN, HLA-DMB, BACH2, H1-2, MMP15, CD68, COL6A1, MYO6, TXNIP, LRFN5, APOD, COL4A3, IL2RB, CTHRC1, CHIT1, STC2, RNASE2, BIRC3, NDP, CSF2, KLRG1, LPXN, A2M, CLIC2, SCG2, POLD4, GZMM, RAD52, KIF11, CCNA2, RFC3, NOS2, HECW1, RNF125, DZIP1, IFI27, CREBZF, ANKRD22, TBL1XR1, DIPK2B, ROBO4, ADARB1, SRSF10, KIR2DS5, CEACAM3, DAPK2, MMP3, EPS8, SERPINE1, HAPLN3, CFD, IGFBP7, EDN1, CD1B, SMC3, PLEK, MEF2C, SH2D1B, INPP5F, DKK2, ADAMTS1, TNIP2, SYNM, STAT1, LPL, MAP4, CD6, PSAP, KRT80, FANCB, CCN5, FOXS1, FCAR, EGR3, INHBA, GZMA

Column: MCO2-6-e70237-s002.xlsx-Table_S21-Unnamed_22
Genes (82): PRSS23, ABCA1, COL11A1, GZMH, HSPA4, CCN4, LILRB2, CYP24A1, COMP, TNFAIP6, GPX3, LTBP2, TSC2, MCTP2, SENP2, BIRC5, CCDC80, COX7A2L, FUCA2, NCR3, NRGN, RFC4, TMPRSS3, PILRA, NR2F1, COL5A3, PSMD4, FANCC, LRBA, POLE, HLA-DRB1, LAMC1, CR2, TAGLN, SMAD1, ITGB2, IGF1, MSR1, IL5RA, MAMDC2, TNFRSF10C, HLA-DPA1, STAP1, KLRD1, CCNB1, JAM3, CH25H, CHEK1, RAD54B, SRA1, CLEC2B, CAVIN2, PNPLA6, ZNF583, MMP2, VAMP8, CD7, CEACAM8, MVP, KNTC1, CSRP2, NUDT11, PRG3, GTF2H3, KLF7, RAB38, SIGLEC1, IFNG, COL4A3, ENG, ADGRE3, NGF, COL6A2, RHOV, PTGER2, DPP4, TGFBI, CYRIA, MS4A2, SAT1, SIK1, ESM1

Column: MCO2-6-e70237-s002.xlsx-Table_S21-Unnamed_23
Genes (76): PDGFRB, CRLF1, GATA3, MMP1, FPR2, PRKCI, TCL1A, PTGES2, HSPB6, GZMK, LCORL, KLHL4, TAGAP, CREB3L4, LCAT, ABHD2, LRRC32, MTA1, CCNB2, FAM111A, OMD, CHI3L2, HTRA1, PTGIR, TRAT1, COL4A6, FANCD2, COL5A2, ARHGDIB, CHEK2, CHI3L1, TIMP3, UAP1, RFLNB, TGFBI, YIF1B, ZNF738, TNFRSF6B, VCAN, GTF2H4, TNFAIP3, SFRP2, TNFRSF11A, RBM3, POLE2, FASLG, ITGA2B, POSTN, COXFA4L2, RAD54L, PHEX, TBC1D2, NUF2, DHX36, SIGLEC14, ITGA9, SLC6A4, CYLD, HPGDS, BASP1, LRP10, PLAU, FUT5, GALC, TMBIM6, KLF5, ABCB1, HLA-DPB1, RFC5, HLA-E, CD96, TNS1, PPARG, TEK, CCL2, GDF6

Column: MCO2-6-e70237-s002.xlsx-Table_S21-Unnamed_24
Genes (77): TOX4, DYNC1H1, COL2A1, TBX1, BMP1, SYNE1, MMP12, S1PR1, OGN, PTGDS, TGFBI, ADAM12, PDGFRA, KCNJ15, PQBP1, RPRM, CD1E, APBB2, POLE3, COL4A4, LIPI, COMP, LYSMD2, CTHRC1, IL18R1, IL2RB, MAP3K1, BCL11A, ELANE, MYOF, PPP1R13B, S100A8, TREM1, GTF2H5, BIRC5, CLK2, FCGR1A, LRRC15, CSF1, CSF3R, PASK, AKNA, C3, FANCE, MAP1B, CHAD, PRC1, CDH1, HES1, MC5R, CAT, ISM2, SLC47A1, COL5A1, CD84, GABARAP, IFI16, BCL11B, MAPRE2, IGSF6, ZCCHC2, ADAMTS12, CCNB3, CFHR3, NES, LMNB1, NUP107, SIGLEC6, APBA2, ATP9A, RGS4, LSP1, NAPG, ST8SIA4, TPM1, RPA1, SLC39A14

Column: MCO2-6-e70237-s002.xlsx-Table_S21-Unnamed_25
Genes (72): ADAMTS6, TEX264, SYT12, G0S2, BMERB1, ANK1, COL5A3, DCLRE1C, OSTF1, POLE4, LIG1, CDC25C, DCN, GPX1, CLDN3, CCN2, CCND1, HDC, PDLIM4, DOCK9, OGN, EPPK1, ITIH2, SFRP4, TREML1, KCNK1, PHF10, MFAP2, MAP1B, LCK, FCN3, ABCG2, CSNK2A2, APOD, ADM, MICA, TAL1, GREM1, MS4A1, A2M, THY1, CHRM3, BHLHE40, PSAT1, SLC18A2, ITGA11, RHOQ, APBB2, HK3, NDUFB9, RPA2, MICAL2, HAUS3, FANCF, COL3A1, LIME1, AKAP12, GFPT2, PCOLCE, SPOCK1, STXBP1, H4C11, ZNF219, TIPARP, DUSP5, S100A9, ITPRIPL1, PTGDS, STAB1, FN1, ARHGAP25, UBA52

Column: MCO2-6-e70237-s002.xlsx-Table_S21-Unnamed_26
Genes (66): RPA3, SCN3A, SF1, DOK5, HES2, MGP, BORA, CDC7, CCL21, ZNF528, EDNRB, SRGN, PRIM1, CCND2, RGS16, TPSB2, COL1A2, JUNB, PLAUR, FANCG, KRT23, PCOLCE2, WNT5B, CSTA, COL8A1, LTK, GAREM2, FLRT2, FXYD3, MNAT1, ALPL, MPZL1, ADCY1, VCAN, NCAM1, MPL, DDB1, FBLN2, FRZB, RGS1, JADE2, P2RY2, AMPD2, IKZF1, ANKRD22, KDM4C, MRTFB, RHOA, VNN1, TCF4, PKM, SGMS1, JAM2, ELF1, LAMA4, SULF1, ITPRIP, TKTL1, ULBP1, FZD2, ANXA3, FSTL1, RNASE1, TFEC, FN1, CLEC7A

Column: MCO2-6-e70237-s002.xlsx-Table_S21-Unnamed_27
Genes (64): COL1A2, CDH2, ATXN1, STEAP1, NFKBIA, FABP1, RPA4, RTKN2, FLT3LG, PCNA, TLL1, THBS1, COL4A5, DDB2, CDH11, IL33R, NKG7, CSTB, COL1A1, C1S, APBB2, COL23A1, ARRB2, MS4A2, CD1A, FES, COL15A1, HEXB, TMEM74, DDX50, PCNX1, AKT1, SLC25A37, NCR2, CCND3, CAVIN3, NOX4, SFXN3, LIMA1, PROK2, RHOJ, TINAGL1, PRG4, KIR2DS4, TNFRSF10B, BCAT1, CD27, POMT1, PRIM2, EPRS1, GATA2, MMP2, CENPF, CLTB, TSHZ3, FUCA1, TIPIN, EGFL6, MCM3AP, SCEL, B3GALT2, S100A12, FANCI, MICAL3

Column: MCO2-6-e70237-s002.xlsx-Table_S21-Unnamed_28
Genes (63): FANCL, ART4, LAMC3, TMEM259, ZBTB32, COL7A1, KERA, FABP5, DUT, PIK3IP1, COL4A4, C1orf162, SIRPG, CCND3, SSBP1, MAGEH1, POSTN, ERBB3, CDKN1A, FGF1, CTPS1, SLC7A8, IGFBP6, S100A2, TUB, LDB3, RALB, FN1, HMOX2, RFC1, INPP4B, COL11A1, CPPED1, GBP3, LMCD1, NRP1, CSRP1, MFGE8, POLD1, KIRREL3, PECAM1, CAMSAP1, SAMSN1, TPK1, CDR2L, NPL, RRP12, CCNE1, GATA2, NMB, SETD7, HPGD, NEIL3, ANXA4, CGB7, CD38, IRAK3, SPON2, REPS1, FBXO11, TNFSF14, CXCR6, CAMTA1

Column: MCO2-6-e70237-s002.xlsx-Table_S21-Unnamed_29
Genes (60): CLEC17A, HEY1, FZD2, TRAF3IP3, COL8A2, SOSTDC1, TREML4, CAV1, ENDOV, CLDN7, RCOR3, PTRH2, ADGRF5, SELL, PDCD1LG2, FADD, GSN, FGD6, SMAD4, IL22, EHD4, CXCL5, IGH, GLS2, SDCBP, LPAR2, RETNLB, C3, UQCRB, HELLS, FANCM, HPGD, DYSF, CALCRL, ZNF609, HEG1, ITPRIPL1, SFTPA2, COL5A3, CCR9, SSBP1, RFC2, POLD2, DPT, PDXK, PLAUR, SPOCK3, PLCB4, SIK1, ZDHHC15, GNAS, CCNE2, ANGPTL4, DCN, EGR2, COL1A1, DHFR, COL10A1, CEBPG, CTSD

Column: MCO2-6-e70237-s002.xlsx-Table_S21-Unnamed_30
Genes (60): SMPD3, FST, CST6, NFATC2IP, CD40, EVI5, MFAP3L, ERCC1, COL3A1, POLD3, CCNH, GRB2, HPSE, WDR86, CDH11, CYP1B1, CTLA4, DTX1, TRAT1, TINAGL1, ZFP1, TMEM176A, HES1, AHI1, CLEC9A, GASK1B, TRIB2, ANXA11, ASB9, USP9Y, NUDT9, STX4, RFC3, ADAM19, PHC3, CLEC3B, S100A3, SFTPC, FBLN1, PDCD6, CTSH, PRG2, EMILIN1, ADAMTS4, GM2A, COL21A1, TMEM100, DKK3, SRSF7, NCAN, RFK, DAB1, LMCD1, VNN2, TOP3A, TIMM13, SH3TC1, SPHK1, IL1RN, RNF141

Column: MCO2-6-e70237-s002.xlsx-Table_S21-Unnamed_31
Genes (56): XPO6, CDC14A, TNXB, POLD4, ROR2, SFTPD, PRX, ATG7, MLH1, PPM1H, DLEU7, PRF1, CLDN4, GJA4, ZAP70, LOX, SQSTM1, CA4, PDGFRA, GSTA4, PRDX1, IL26, SEC14L1, MINPP1, HRCT1, RFC4, ERCC2, PLVAP, CYSLTR2, DTNB, PGM2L1, DNER, MS4A6A, PTGDR2, JCAD, LST1, EPYC, COL6A6, PARVB, ZNF709, HLA-E, SIGLEC5, FIBIN, HNMT, TOP3B, COL7A1, FOLR1, HBEGF, KLF10, MICB, WIPF1, TRADD, B3GAT1, GATA2, NMT2, EGR1

Column: MCO2-6-e70237-s002.xlsx-Table_S21-Unnamed_32
Genes (49): ERCC3, KIR2DL1, CCL7, TMC6, IFT80, CLEC4C, HS3ST2, COL10A1, AKT3, SLC30A5, CD72, COL11A1, ANOS1, HRH4, KCNK5, EMCN, VIM, ESM1, ABI3BP, SPP1, RGS5, MUS81, BCL2, PCOLCE2, ICAM3, SMAD6, XRCC2, ELAVL1, APOD, TRAF5, TMEM176B, HELLS, RPS24, MSRB1, SLC15A3, PEG10, EMP1, KMT2A, ZCRB1, SLC39A14, DOC2B, GMPR, POLE, IL11, RAE1, RFC5, CMA1, CDC14B, MFAP5

Column: MCO2-6-e70237-s002.xlsx-Table_S21-Unnamed_33
Genes (49): DCSTAMP, MEF2C, ACACB, CD4, EMP1, ELAVL3, SPARC, FBLN5, EMP3, ITGA2, PIK3IP1, IGL, KIR2DL3, GADD45B, SPDYE2, KANK2, TNNC1, CDC5L, TNFSF9, PALB2, HDC, MS4A4A, SERPINF1, PDPN, CRISPLD2, ERCC4, RAET1E, XRCC6, FBLN1, RPS7, SERPINE1, FN1, SPINT1, LRRC32, RNASEH1, NYX, POLE2, KAT6A, CDC16, ANGPTL2, IL26, TNFAIP6, COL9A1, FLT1, USP36, CHRM5, XRCC3, TNFAIP2, THADA

Column: MCO2-6-e70237-s002.xlsx-Table_S21-Unnamed_34
Genes (45): CX3CL1, FGF18, F12, CDC20, NID2, OSGIN2, TRMO, LMAN2L, ELAVL4, SEMA3A, SIRPG, MLPH, LAIR2, DUSP1, CALM2, FHL1, TLE5, SERPINE1, RPS9, ITGA3, UBD, IMPG2, NDRG4, COL28A1, CD300LF, PPL, ERCC5, PMS2, QRSL1, IL10, STX16, SIGLEC7, ARL5A, EBF1, CLEC5A, NME8, FOXQ1, KIR3DL1, CRIP1, RARRES2, WIF1, MMP12, RNASEH2A, HEY1, POLE3

Column: MCO2-6-e70237-s002.xlsx-Table_S21-Unnamed_35
Genes (41): APOLD1, FGF5, NPAS2, SULF1, HAPLN4, LAMA4, SIGLEC9, SRSF10, DBNL, GPX3, ZNF22, FUT5, NEFL, CDC23, ABTB1, ITGB5, OSBPL10, SLC7A10, ERCC6, BORCS7, KIR3DL2, SLC1A1, DNASE2B, HOXA1, PODXL, MYO15B, FZD4, ACTR3, FRMD4A, POLH, USP2, ADCY4, SLC5A3, RARRES1, COL16A1, SYNM, FURIN, POLE4, RNASEH2B, SLC24A3, ELF2

Column: MCO2-6-e70237-s002.xlsx-Table_S21-Unnamed_36
Genes (33): RNASEH2C, ERCC8, CDC25A, PCDH9, FZR1, MST1R, COLEC12, CCN2, NCR1, CCL13, COL22A1, BHLHE41, ELN, BACH2, CST3, KLHL15, TYRO3, IGFBP3, HS2ST1, POLI, OAZ2, CRYBB1, RAB1A, NR4A3, KLHL21, ABT1, ELAPOR1, ACVRL1, ENPP5, GAB3, RAD23A, GNG12, BMPR2

Column: MCO2-6-e70237-s002.xlsx-Table_S21-Unnamed_37
Genes (32): KDR, LTBP1, EVI2A, C1R, ARL3, MEDAG, SERPINB5, CHST12, RPA1, ITGA5, SLA, FOSL1, HS3ST1, GATM, MGST3, NXPE3, KCNMA1, COL8A2, POLK, FCRL2, ADGRA2, HRH1, FAN1, HIPK2, CDKN2AIP, COL8A1, RAD23B, COL9A3, CDC25B, PTPRG, ZNF764, PHRF1

Column: MCO2-6-e70237-s002.xlsx-Table_S21-Unnamed_38
Genes (29): EEIG1, CASKIN2, CLIC3, GFPT2, CTPS1, PRR5, FANCA, APLNR, GJA1, RASGRP3, ISYNA1, CDC25C, IGFBP5, COL24A1, PEAR1, POLN, WNT5B, BCL11B, IL1A, FBLN1, TJP2, ZPLD1, RBX1, TSLP, GREM1, RPA2, SPAG4, SFRP4, HLA-DQA2

Column: MCO2-6-e70237-s002.xlsx-Table_S21-Unnamed_39
Genes (27): SLC7A7, LIME1, RELN, FANCB, CDH3, DCN, F2RL3, TIAM1, RPA3, CDC26, RAD51, TM4SF18, EPPK1, KANK2, PXDN, LARP4B, RFC1, GPR25, THBS1, COL11A2, CYP1B1, IVNS1ABP, VEGFA, PPIF, CPM, SLCO4A1, SIGLEC5
